Paper: PMC8236205
Source: Rummagene, which extracts columns of genes from supplementary tables. Genes are given as human symbols even where the study used another organism, and not in the table's order.

Column: 12967_2021_2939_MOESM1_ESM.xlsx-A_Down-regulated_protein_in_CRC-Gene_name
Caption: patients, two stage III–IV patients, and two stage III–IV patients with systemic metastasis (Table **1**)  Additional file 1: Table S1. Down-regulated proteins in CRC patients; down-regulated mRNAs in CRC patients; independent prognostic factors for CRC; co-expressed proteins of HIGD1A, SUCLG2 and SLC25A24; ribosome proteins co-expressed with HIGD1A, SUCLG2 and SLC25A24; experimentally-tested transcriptional factors of HIGD1A, SUCLG2 and SLC25A24 in human colon
Genes (595): TDP2, SUCLG1, CHDH, PRKAR2B, ATP5PD, UQCR10, TXNDC5, NDUFA7, PLS1, RAB25, ALDH1A1, B3GNT7, APPL2, ATP5MK, ATP5MG, NAPRT, CDH17, ST14, LPCAT4, ACADS, CRYL1, HIGD1A, BDH2, HSDL2, CPTP, PAG1, ABCC3, MT-ATP8, LTBP4, CARMIL1, AKR7A2, TRAF3IP3, UGT1A10, BPNT1, DDAH1, CASD1, UQCRB, NT5DC1, EDEM3, ASAH1, DLG1, PRKAG2, TTC39A, B3GNT3, NDUFS7, DGLUCY, ATP5PO, CPQ, NDUFA9, NIT1, MT-ND5, NDUFS3, ADAM10, ABI3BP, PPIF, CPA3, AOC1, ARPC1A, COQ7, PGAP4, IRF6, CBR1, PBLD, MTARC2, NDUFA5, ANK2, DECR1, PLD1, ATP8B1, L2HGDH, COX6B1, MPC2, MROH1, ATP5F1B, TRPM4, SELENBP1, NDUFV1, ABHD14B, NIF3L1, TSPAN13, HTATIP2, COX11, TSPAN8, L1CAM, PAFAH2, ATP1A1, CRIP1, GMPPA, CASP6, ECH1, EPB41L3, NPC2, MAPK3, GPT, FCSK, PCYT2, COX5B, FAS, NCAM1, UQCRC1, SIAE, EPPK1, SDF4, SPR, NAXD, CNRIP1, ATP5PF, PROCR, PLVAP, NANS, RTN4IP1, GALM, CPT1A, RAB4A, CRYM, NDUFA6, TM9SF2, MTIF2, CNNM4, ANXA13, IGFBP2, SUCLG2, ALDH6A1, BCAT2, RPS6KA1, USH1C, NDUFA10, PRXL2B, SDF2L1, SH3BP1, NDUFS6, ATP1B1, ALDH3A2, EPHX1, GUSB, PCDH1, DDC, CD2AP, SGSH, CDH1, TTC38, RNASE4, UGT2A3, CTSA, ITGA3, PREP, ABCA8, CKMT1A, PACSIN2, DYNLT1, IDH1, ELAPOR1, ADH1B, MGST1, MT-CO2, FAHD1, TPMT, MAP2K6, SELENOS, SULT1A1, CHGA, MYO5C, FXYD3, RDH14, ENTPD2, BKGD, MYH14, NTPCR, UGP2, SAR1B, ERN2, COQ5, GDPD3, AKR1C3, NUBPL, RMDN2, EPHX2, LRRC1, SYTL2, PTER, MLYCD, ASS1, OXCT1, AP1G1, GLIPR2, ESRP1, DHRS11, PLCD3, HSD17B2, BCKDHA, GALNT7, CLCA1, CAMK2D, PLPP3, FAM177A1, OXSM, NDUFB4, COX7A2L, PDSS2, NDUFB5, PMM2, HAAO, DNPH1, RBM47, IDH3A, FUCA1, CTSC, GLOD4, RETSAT, SEPHS2, HIBCH, GALNT3, AKR7A3, ADH1C, GALNT12, S100A14, ALDH5A1, SPCS2, CD163L1, NDUFV2, CYC1, TP53I11, IVD, ATP5MF, NDUFB3, CLDN3, FABP5, EML1, SIGIRR, AKAP9, GATM, PLCD1, PHYKPL, IDH3G, GBA2, B3GALT5, COXFA4L3, GSDMB, ARHGAP8, PDE3A, GATD3, MMUT, BCL2L15, HDDC2, ACSS2, FCGBP, APOBR, CLMN, TFF3, LDHD, DENND2D, AP1S1, HSD11B2, COX6A1, ACSM3, NDUFS8, NGLY1, HAPLN1, GPHN, CA12, MAN1A1, AHCYL2, AGR2, MUC2, SDHC, PCCA, PPP2R5A, SQOR, ACO2, DOP1B, MYO1A, PPFIBP2, HEXB, TMPPE, SH3BGRL2, CTSS, PKP2, ADD3, GNG7, CASP7, UQCRQ, PCCB, SDHB, VILL, IRF4, NDUFA13, PDXDC1, PCK1, SLC25A11, LIMK2, SCYL3, SYNJ2BP, MRPS16, ATP5PB, NDRG2, TNXB, ARHGEF10L, CMBL, BCAS1, SHMT1, MTM1, ISOC1, MT-ND4, MRPS30, PAPSS2, TPSAB1, CGN, ACADSB, ASRGL1, CRACR2A, GLTP, MOB3A, PTGR3, NDUFA8, ADA2, REG4, ENOSF1, SLC26A3, ADH5, SCO2, NDUFA2, NDUFA11, HPGD, NME3, LIMA1, PFKL, HEATR5B, ERGIC1, ECI2, MANBA, IDUA, DHTKD1, HSD17B11, AKR1B10, UBE2J1, F11R, CST3, NDUFB1, ETHE1, DHRS1, EPCAM, TMT1A, PCK2, NUDT9, PRPH, CAPN9, RBP5, GNAO1, NDUFB9, PDCD4, PAM, AK3, MRPL11, IDH3B, SPCS3, SCP2, CMAS, VWA5A, ITM2C, ANKRD13A, ARF6, SLC44A2, CPE, MEP1A, PRDX5, MYO7B, RNPEP, NOSTRIN, GCG, TCEA3, DBT, NDUFB8, CD48, HDHD3, GNE, FAM162A, ARSD, COX4I1, ATP2A3, SLC44A1, ACAD8, UGDH, CTBS, CDC50B, CES2, LIPA, DSP, SYNE2, NADSYN1, MRPS2, TPD52, SLC26A2, PDK1, MT-ND1, GSTM2, NIPSNAP3A, GNG2, TXNRD2, TJP3, AGL, SRI, D2HGDH, GANC, ANKS4B, DCXR, IQGAP2, PADI2, SORL1, CD9, JCHAIN, CPT2, CANT1, LRBA, ETFDH, LGALS3, CMA1, SDHA, JUP, GMDS, CTH, COQ6, NDUFS1, CAPN5, PFKFB2, CD209, BTD, PLCG2, NDUFB10, ATP8A1, GALT, LGALS9, GPD1L, PRPSAP2, ACADVL, FRYL, FHIT, GSR, NDUFAB1, CTSZ, TSLIG3C, ADD1, NAGA, ASPA, UQCRC2, RNASET2, COX7A2, BDH1, UAP1, PLD3, ITLN1, ATP5F1C, ACOT11, ECSIT, HSD17B8, CLYBL, CKB, SDSL, P2RX4, NDUFB7, NDUFC2, HK2, COG2, KIF13B, NDUFS5, SGSM3, EIF4E3, SEC11C, HMGCL, EXD2, PGM1, ACADM, NAT1, GNA11, ETFB, LLGL2, AGR3, TEP1, ACSF2, NDUFA12, FH, PTGR2, FAM3D, AP1M2, CASP10, SNX7, GOLM1, ASL, CPM, PDE5A, ITIH5, MRPS34, LGALS4, GMPPB, TP53I3, ANO10, DSC2, ZZEF1, AFG3L2, B3GNT6, IMPA2, NDUFS4, HMGCS2, TXN2, ECHDC1, ABI3, HECTD3, TPPP3, FN3K, ARRB1, TST, KYAT3, MCCC1, COX5A, DDT, PDE4DIP, GAL3ST2, GSS, SIGLEC1, PLP1, NUDT12, UQCRFS1, NUCB2, ETFA, FGD4, DNAJC11, ATP5ME, ALDH9A1, SLC25A24, MLPH, MATN2, ATP5IF1, GOLPH3L, NDUFB6, KBTBD11, GCNT3, CA2, ARSA, AARS2, ANK3, ENTPD5, ECHDC2, CES3, MAOA, CRELD2, CBR4, AGFG2, ATP5F1A, MGST3, COQ9, LGALSL, FUCA2, GFPT1, STAP2, PTPRF, CLIC2, ACOT1, SULT1B1, TUBA4A, PRKACB, PPA2, NDUFS2, ECI1, DCPS, COQ3, MYO1D, QSOX1, MRPL44, COX6C, UQCRH, STARD10, DLD, GOT1, ACAT1, CADM1, PDK2, ARMH3, ZG16, HADH, RABAC1, GPA33, NAAA, CLCA4, TOM1L1, HEPH, SEC23B, FARP2, ST6GALNAC1, COQ8A, NDUFAF1, HEXA, CORO2A, KLC4, SCIN, SPINT1, EML2

Column: 12967_2021_2939_MOESM1_ESM.xlsx-C_IPFs-Gene_name
Genes (152): UST, LBR, PYCR2, GSPT1, TCAIM, ANKRD13D, CHAMP1, DDX46, MEF2B, SFPQ, SWI5, MIPEP, DIAPH1, PTPRU, SNAI1, USP53, DCTN4, POFUT2, ABHD6, NCKAP5L, CANX, MIER2, SANBR, TREX2, CTDSP1, KCTD20, CCRL2, NOX1, LEP, DHRS7, ATP6V1B1, SLC4A2, ATP10B, SEMA6C, RAB3A, HIGD1A, ERVMER34-1, ASB6, PRKRIP1, RNF215, TM7SF2, YJEFN3, CHDH, TMEM59L, MMS19, SIX4, PAXX, BGLAP, TCF7L1, ADM5, PTOV1, TMEM88, BCL10, PCOLCE2, CCER2, GALNT7, CA11, ARHGAP4, CTNNB1, KDM1B, TIMP1, KCTD9, SCG2, SLC35D1, F2RL1, HPSE2, ISYNA1, FOXD4, DNAJC4, DPP7, PIANP, ASIC3, ANKS4B, CNIH2, TRIM8, NOXA1, MAP7, GDE1, SEZ6L2, HOMER3, TLX2, TAF1B, MPP2, MS4A1, PHKB, ATP6V1G2, WDR31, SAP25, TRIP6, KIF15, FASTK, SUCLG2, PGCKA1, DAPK1, CHST14, CTF1, HNRNPH1, TMEM98, GYG2, ACOX1, ATG101, DEAF1, PMM2, AGAP3, LIMK1, FSCN2, CRLF1, ADAMTS13, SRPX, SLC25A24, TMEM86B, ATP2A1, NANP, TRNT1, SHQ1, PLAC1, TOX2, UBTD1, FABP4, SMIM45, ZDHHC2, MTUS1, VGF, GDI1, KIF2A, DLG4, FJX1, CD79B, USP7, CDC25C, FNDC5, ARL8A, GSTM1, ENO3, EGR4, MC1R, PLA2G2D, ASAH1, NKAIN4, EBF4, CDS1, CALML6, AIF1L, EEIG1, FOXD1, MORC2, STT3B, CDC42SE2, NEK4, AGAP9, ERAP1, SALL1

Column: 12967_2021_2939_MOESM1_ESM.xlsx-D_Co-exp_HIG_SLC25A-Gene_name
Genes (551): TTC39B, GLRX5, HCCS, STARD10, QRICH1, SOAT1, RPS18, DIS3L2, ATP5IF1, PLAA, DYNC1LI1, TRMT61A, HSPE1, RPS8, ITPR2, GBA1, FKBP4, AGMAT, TAOK3, ISOC2, ACOX1, RPS27, GPI, HADHB, TRIM2, AIFM2, LSM6, YES1, NFU1, RPL22, BCL2L15, MRPS25, OXA1L, DMAC2L, CASP3, APEH, MED23, EIF4E, IVNS1ABP, PPP2CA, SARS2, NELFCD, CHLSN, SPOUT1, PITPNB, ARHGEF12, CLPP, NAA15, RPL10A, PBDC1, GALE, MAGT1, VASP, SMARCC1, RPS3A, LGALS3, TMEM11, TOLLIP, PTPA, RCC1L, MAGED2, KIF5B, MICAL2, ARF4, FUT3, EXD2, COX6B1, TRAPPC3, EIF2B1, MAP2K4, AP1G1, TMEM33, ACTBL2, RPL7A, RBM14, SNAP29, GADD45GIP1, GPHN, RCOR1, SUB1, ACP1, ZNRF2, CCAR2, UPF2, BAG5, BCAT2, NACA, PCCA, UCK2, POLR1A, CDCP1, CNOT10, ATP8A1, MT-ATP8, RPS9, GOLGA3, VARS2, IDE, SLC12A2, TXNDC17, MRPL11, TJP3, AP1S1, IER3IP1, RPL18A, HUWE1, GAPVD1, TSPAN13, LIMD1, ACOT7, ACADSB, KDM1A, LEFTY1, DOK1, ABLIM1, NAA50, RAB18, BUB3, TMEM63A, TP53BP1, MSI2, RABL6, MRPS9, NUDCD3, IDH1, NCKAP1, UQCRC2, AHCYL2, DYNLL1, NDUFA11, IGF2R, APOO, TIMM23, PSMD13, UQCRB, CELF1, BZW2, COQ6, ATP1A1, GGCT, ADAM10, CD46, COX4I1, ATP1B1, MAP2K3, DAZAP1, C1GALT1, COA3, ACAA2, TEX264, DLD, UQCR10, FBXO7, ARMC10, ABHD11, EIF2S2, LIN7C, SLC27A2, PPAT, EWSR1, PCYT2, GTF2I, DNAJA1, AP1M2, RPL26, PDE12, ACOT11, GALNT12, DNAJC10, RPL27A, CUL1, CNPY3, SELENOS, PTGR3, XYLB, CPOX, COX6C, RPS14, RPS20, DECR2, POLR2C, TRMT10C, PITRM1, HEBP1, MARK2, MPG, ISCU, ARFGAP3, PPM1B, SIRT5, NOP10, CHCHD3, INSR, RARS1, ATPAF1, SEC61B, PTPRK, DYNC1LI2, PPID, LYPLA2, GALNT7, XPNPEP1, RNF20, DCTD, YARS1, SCYL1, DDX24, EIF1AX, GARS1, EIF4H, RPS28, CUL4A, BMS1, RDH13, NDUFA7, YBX1, RPL13, PAK4, TIMM13, SLC25A10, MRTO4, RBM5, TMEM87B, RAB13, G3BP2, HINT3, HDGFL2, NUMB, ZNF598, CD2AP, PSMF1, RAB25, MLYCD, SRSF4, MPST, IDH3A, SLC12A7, AVL9, VPS50, PRXL2B, MARCKSL1, ZDHHC3, ARFIP1, RPS27A, RABGAP1, STX18, PLP2, PPIF, LDLRAP1, CEACAM1, PDIA4, RABGGTA, ACO1, MARS2, MSRB2, PSMA1, TXN, GUCY1B1, PDHB, NIPSNAP2, PADI2, MAPK9, CRYL1, PBXIP1, KPNA1, SHPK, MIA2, ITGA3, ALDH1B1, OCRL, GTF3C5, SLC25A1, RAB4A, PIGR, MAOA, TMF1, CASP1, RPAP3, GALNT5, NUDT2, DAB2IP, DUSP23, ENPP4, THNSL1, SMARCA5, PMM2, INF2, FABP1, TCERG1, ELAVL1, CAMK1D, TMEM70, VPS33B, DPP3, EIF3E, EPS8L2, TARS1, PEX3, RPL10, DHX15, FAM3C, AHSA1, EIPR1, SKP1, AIFM1, ABCF3, COX7A2L, GFPT1, CMAS, KPNA6, MRPL24, COX5A, CCT3, TSPAN8, CKB, RHOT2, RPA2, ATP5PO, SEC24D, TIMM44, ANP32B, S100P, RAB4B, NNT, FAHD2A, DNAJB1, HSPA4L, ATP5F1C, SORT1, SAE1, PYGM, ATP5ME, QSOX1, TIMCC, PLCB3, HNRNPUL1, PBRM1, POLDIP2, PLGRKT, RPL36, MTMR6, KTN1, CCDC22, UBE3A, SNX7, ELMO3, RPL28, OPA1, CST3, RPL38, IPO8, SDHA, DLST, NAPG, MOV10, RPL21, YKT6, RPL12, ATP6AP1, RPL19, BDH1, USP4, SLC25A24, SIK3, STT3B, AKAP9, NAA25, MMAB, DHRS7B, IMPDH1, TOR1AIP2, CIAPIN1, LAS1L, ENDOG, NAXD, PSMB5, IGBP1, PUDP, OGA, HIKESHI, GSK3A, UROD, PSMC1, ASS1, RPL37A, AP1G2, U2SURP, CHCHD6, ST6GALNAC6, ARMCX3, LSM3, RPS4X, MYO15B, DDT, RPL6, SHTN1, TRIM28, ST6GAL1, SLC16A1, MTHFD1L, PM20D2, PSMD2, FERMT1, TIMM50, TFRC, RPIA, RPS3, CNOT7, SF3B6, UQCRC1, PNP, RPS25, TXNDC12, RNF31, NOC2L, RPS5, STXBP5, MTA2, PIP4K2C, MRI1, GALT, EIF4G3, PPA2, ATXN10, CAPN5, RPS6KA1, HMGCL, NDUFB7, CPSF6, LRBA, SPTLC1, SNX30, CEMIP2, FASTKD4, RP2, FBXO30, ITPR3, CTPS2, SMTN, PURB, MRPL12, PREP, IST1, RRAS2, GRWD1, NUDT9, MRPS7, ATP5PD, PSPC1, GRSF1, MRPS23, TPMT, CRNKL1, HIGD1A, ECHS1, LETM1, SLC7A5, ACBD3, USP9X, COX5B, TFIP11, UBE2L3, SARNP, PEX14, CPT1A, SUCLA2, POLR1B, VCPIP1, STK38, OPLAH, MUC5B, CLUH, TCF25, RPL36AL, EIF3K, GFUS, AGK, NDUFS7, SLIRP, TRIM16, PPP5C, MDH2, PPCS, RPS12, PRMT1, SORD, DPM3, APOOL, UBL4A, RHPN2, SLC25A6, PCK2, CPT2, EGFR, PDCD10, MLEC, MTMR12, TMTC3, SCO1, NT5DC3, ARHGEF10L, DOCK9, RPS23, FNBP1L, NUDT19, VAPA, THOP1, KLC2, NSUN2, TMX1, RNASET2, RPL32, MIPEP, BCKDHA, SUPT5H, TOMM40, ATP5PB, KIFBP, DENND10, HNRNPA2B1, PSMA6, TXNRD2, TFAM, HMGCS2, ATP5MG, YTHDF2, CMC1, CMPK1, MRPS17, RPS13, SLC26A3, EPPK1, PLRG1, DLG3, GOT1, CARS1, TTC19, PAFAH1B3, ATP1B3, UBE2I, ANKFY1, NHLRC2, MRPL37, CTCF, TSLIG3A, RPS2, RPL5, ACY1, ECH1, FKBP9, ANKRD22

Column: 12967_2021_2939_MOESM1_ESM.xlsx-E_Co-exp_SUCLG2-Gene_name
Genes (738): ETHE1, GMPS, MRPS31, GOLIM4, ABCF2, ZC3H15, UTP14A, NAT10, PFKFB2, CASK, PLS1, ATP2A3, ANKS4B, SFXN4, TRIP4, COG1, GOSR1, POLD1, MYO7B, RPL23, EXOC1, LDAH, SPRYD7, LAD1, EPHX2, ARSL, EIF5, ARL1, TRIM56, GALK1, SYNE2, SLC67A1, HAT1, TCOF1, PDCD4, SEC22B, POLR1C, PYCR3, FAF1, CHD1L, SNX4, LGALS9, CDC23, TIMMDC1, RANBP1, AGPAT5, NSFL1C, POLR1F, CYP20A1, GOLGA4, TRIP13, LEO1, SIGIRR, COXFA4L3, RIOX2, SRRM1, COASY, COG7, HTATIP2, LSR, UNC119B, CNOT12, SEPHS2, MYCBP, AFG3L2, QTRT2, WDR74, FCGBP, AGO3, SCRIB, MTFR1L, GOLPH3, EPCAM, LY75, CRAT, ARHGEF16, UQCRFS1, NBN, SMAD2, PPP1R1B, RPP40, RPTOR, NBEAL2, LRRFIP1, COX6A1, DOCK7, MTIF2, AHCY, TECR, AIMP2, HSD11B2, ARFGAP1, VILL, POLR2I, MYH14, SFN, RPL3, HCFC1, QTRT1, FAS, GNPAT, ZNG1A, HADH, GATAD2A, GTF2F1, MRPL22, APAF1, DHX32, HDDC2, FXYD3, TFF3, ISCA2, LYPLA1, SF3A3, MBOAT7, PKP3, THRAP3, CDK1, F11R, ALDH3A2, COPS8, NOC4L, TP53RK, FASN, PLCG1, KGD4, NUP58, CPD, SF3B2, DNAJC2, WWP2, DDI2, LARP1, FAM50A, ENOPH1, NFXL1, DHCR24, TOMM70, FDFT1, CKMT1A, MRPL38, MRPS24, RSL1D1, CDK5, KIAA1217, CCAR1, TBC1D17, NIT2, TACO1, MRPL32, CASP6, PARS2, CSNK2A1, CREB1, PRMT5, RPSA, OS9, RBM47, SLC9A1, DDAH1, PDCL3, SMARCA2, SYAP1, MUC2, DGLUCY, RRP8, ATG16L1, CRYBG1, SMS, ZZEF1, APOBR, WDR75, CNNM3, TMPO, PDXDC1, UBE2J1, PTPRF, MTM1, SLC25A15, NR2C2AP, RPL9, CC2D1A, MIA3, CLCC1, AKAP1, EIF4G2, CHGA, EIF3J, PLEKHA6, HDHD5, COG3, RETSAT, INTS5, TP53I11, TOM1L2, UBE2O, ERP29, OGFOD3, RABAC1, ZG16, NCBP1, SON, RNF114, IDI1, ATG4B, DCTPP1, RAB3D, NDUFAF4, UTP20, PPA1, ARFIP2, PSPH, MFF, VAMP2, ATPAF2, ACAA1, COG4, PPP2R5A, NCKIPSD, DDX54, ARID1A, PNKD, ANKS1A, RRP9, ANKRD17, DENND4C, SLC25A5, GMFB, ACIN1, CTNNB1, RPRD2, ARFGAP2, ALDH18A1, LLGL2, SCYL2, UBQLN1, PRKACA, ZNF326, ARMC8, ZC3H4, CXADR, EPHB2, MRPS16, HSD17B12, LARS1, NEU1, TST, KLC4, PAPOLA, TBL1XR1, VTA1, PNN, PUM3, SIAE, YAP1, GPX2, RTKN, RSF1, CCNK, MRPL50, TM9SF2, FBXL8, HSPA14, TUBB8, DYNLRB1, THUMPD1, CYP51A1, RETREG2, NIPSNAP1, LMF2, CDC5L, ZC3HAV1L, CANT1, PTPMT1, DYNC1I2, NDUFB1, PSAT1, HEATR1, HBS1L, SART1, HSD17B10, GSTK1, CLMN, CDC40, NANS, ZFPL1, SLC35B2, ORC3, TRPM4, HSD17B8, CTPS1, PRPSAP1, MRRF, RPF2, CCT6A, GPKOW, FN3K, EXOSC10, GOLGA2, MRPL3, HMBS, ATAD1, NSDHL, FRYL, YLPM1, PTGR2, ABI3, DAPK3, PMPCB, JAK1, EDF1, LRRC1, STAM2, XAB2, XRN2, DHCR7, SPTLC2, NUP153, THG1L, MRPL58, CIAO1, GSS, COA7, MARCHF5, RCL1, ABI1, TRAPPC12, NUB1, LYRM7, CSNK2A2, NAPRT, EFL1, PAPSS2, ADNP, GPD1L, PLD1, AAMP, CCDC47, RPS10, COX11, RPS26, GSPT1, UMPS, ZC3HC1, ABHD16A, HEATR5B, DYNLT1, EDEM3, RALGAPB, MRPL23, SELENOF, MRPS10, KHDRBS1, DOP1B, EMC1, COMMD3, PSMD10, KYAT3, SUGT1, MRPL4, TOMM22, UGT2A3, MAVS, TRRAP, B4GALT1, WDR55, PCDH1, ITFG1, MRPL13, CLCA1, JMJD6, TRIM32, RPL23A, GPT, TMEM165, MAT2B, COQ9, ANAPC5, CAB39L, XRN1, RPL7, GOLGB1, PDE4DIP, CDH1, MRPL41, GCC1, KDM3B, GAN, HID1, GOLM1, SELENBP1, PSME2, ABCC3, PBLD, CHCHD4, GCC2, IARS1, NUP50, HEPH, RBM25, GPA33, GALM, POLR2J, LGALS4, SRPK1, HIF1AN, WDR46, XRCC1, STOML2, SDAD1, NADK, PSMD4, DIDO1, ASCC3, CPSF7, GART, ITLN1, OXSM, MRPL43, DSC2, CLPTM1, COPA, CTTN, GALNT4, UBAP2L, MAP2K6, CA12, SATB2, GCDH, NT5C3A, SHC1, ECPAS, ACLY, LIG1, AGPS, PRKD2, ST14, AFDN, RPP30, SYPL1, L2HGDH, FAM120A, BAIAP2L1, BUD31, NAT1, CDK5RAP3, OSBP, SERBP1, RPS24, GOLPH3L, ERBB2, ZNF207, PDLIM1, GTPBP10, HNRNPF, CMTR1, AKTIP, BAZ1A, CASP7, CNDP2, BLOC1S3, ASNS, TGOLN2, PCBD1, RBM28, CACYBP, RELCH, COQ5, SRSF11, MPC2, NKRF, HNRNPA0, LRRC57, SGPL1, MTX2, SUCLG2, MAPK13, ERMP1, ARHGAP26, SEC16A, ZNF638, GFM1, COG2, AMACR, FAM3D, NDUFB11, THOC1, MESD, MPZL1, PDE3A, ANK3, MFN1, CSNK2B, RPL4, SUMF2, ACOT8, UQCC1, ATG9A, SORL1, WBP11, UAP1, METAP2, CBR4, MAN1B1, GALNT2, TMEM63B, PRDX5, EIF3G, SLC25A13, RBM10, NECAP2, CERT1, ATXN2L, ALDH7A1, WASHC2A, IWS1, ICA1, DCP1A, EPS8L3, RPL15, CTR9, MRPL45, TBC1D4, TNPO3, RPS16, USP47, BCL2L13, SRP14, FH, ERLIN1, SEC13, VWA8, ENTPD5, LAMTOR2, EBP, AQR, SSR1, SLC4A1AP, LARS2, ATP5MF, TACC2, TMED3, MON2, STRBP, GALNT1, SPINT1, CTDP1, MPZL2, FUCA1, JUP, AGFG1, IRF2BP1, ZFYVE21, EXOC8, SEC23B, CNBP, FMR1, RTF1, MROH1, LSS, CALU, MRPS35, FUT6, MICU2, MRPL30, SRSF9, MOB4, SYVN1, WRNIP1, SULT1B1, ACSS2, ADRM1, LIG3, MRPL47, ANKRD28, MRPL20, RPL17, DDX56, NOP14, TPD52, GALNT3, DSG2, BIN1, RPL13A, ADD1, EIF4A2, SRI, PAK1, GNPNAT1, ANO10, SDF4, EIF3A, ECHDC1, U2AF2, CTNND1, DOCK5, GOLGA5, EPB41L2, TBC1D2, MRPL1, TSPAN15, MINPP1, MRPS18A, MPHOSPH10, HOOK1, PRP4K, RCN1, CNOT9, DNAJC3, BRD3, TRMT6, PDSS2, RRP12, PUS7, MEPCE, BCAS1, RPS19, CGN, DCUN1D1, GTPBP4, ACSS1, TMEM41B, MRPS18B, MCAT, MRPL39, USP24, VPS13A, GIPC1, TFG, EPHB3, SPR, COPG1, ARCN1, CYC1, MYO1A, CNOT3, UBR2, EHHADH, SKAP2, STXBP2, COPB2, TOP3B, GAK, HDHD3, VIL1, GAL3ST2, TUBG1, IPO4, EMD, ARFGEF2, FDXR, CCT5, GGA1, ANAPC2, B3GNT3, SUCLG1, MRPS28, GIT1, DLG1, CUX1, TOM1, VIRMA, CTNNA1, ASL, MRPS30, CSNK1D, CNNM4, SAMD4B, ZC3H14, TIMM8A, IDH2, UBXN4, SMARCB1, HSP90AB1, METTL3, CMBL, SLC27A4, FAHD1, MVD, SCAF4, RPS17, DCK, SNW1, SEC63, COPG2, RALGAPA2, CTBP2, SF3B1, S100A14, BABAM1, ABCD3, ATG3, PACSIN2, TM9SF3, PDIA3, ATP5PF, PKP2, LBR, SRRM2, EPN1, PCK1, THOC5, NDUFB10, MRPL9, DECR1, EDC4, TMEM214, KIAA2013, TDRD7, MVK, KIF13B, PHGDH, TUFM, TJP2, EHMT1, TCP1, ESRP1, ITPA, NUDCD2, DBI, RPS6KA3, MED1, FAM162A, IRF2BP2, UBQLN4, MOCS3, CBL, EMC8, RMC1, CLINT1, MCCC2, RPL27, PPP4R1, HK2, DDX42, PYCARD, PAICS, PPP4R2

Column: 12967_2021_2939_MOESM1_ESM.xlsx-F_H_S_cor_ribosome_protein-Gene_name
Genes (42): RPS2, MRPL24, MRPL12, RPS14, RPS5, RPL7A, RPL36AL, RPL10, RPL27A, RPS13, RPL13, RPL37A, RPS27A, RPL5, RPL18A, RPS18, RPS25, RPL38, RPS23, RPL6, RPL26, RPL36, RPS20, RPL28, RPL21, RPL19, RPS8, RPS27, RPL12, RPS12, RPL10A, RPS4X, MRPS9, RPL32, MRPS7, MRPS17, RPS3A, MRPL11, RPS3, RPS9, RPL22, RPS28

Column: 12967_2021_2939_MOESM1_ESM.xlsx-G_SULG2_cor_ribosome_protein-Gene_name
Genes (30): MRPL20, RPS26, MRPL13, RPL27, RPL23, MRPL30, RPL13A, RPL17, MRPL3, MRPS16, RPL4, RPS10, RPL7, MRPL4, RPL3, RPL23A, MRPL23, RPL15, MRPS18A, RPSA, MRPL22, MRPL1, RPS16, RPS17, MRPL9, RPS19, MRPL32, RPL9, RPS24, MRPS10

Column: 12967_2021_2939_MOESM1_ESM.xlsx-H_HIGD1A_TF-TF
Genes (117): ELF3, NKX2-1, GABPA, FEZF1, ZBTB26, DRAP1, RYBP, MAF, FLI1, ZFP64, PIAS1, YY1, GTF2B, MYH11, KDM2B, TBX21, TRIM28, ILF3, KLF4, USF2, MYC, RNF2, ZNF121, ZNF317, PGR, NR4A1, ASXL1, HDAC2, ZXDC, PLAG1, CDK12, MYB, ZBTB7A, CREB1, GATA1, JUN, HOXB13, KLF6, MED1, FOXA1, OTX2, GRHL3, ATF3, TBX5, ARID1A, ATF1, SPI1, ZNF341, ZBTB48, FOXP1, E2F1, BPTF, GTF3C5, HEXIM1, PPARG, BHLHE40, TFDP1, MAX, ESR1, KLF15, SP4, USF1, SP2, NFKB1, RELB, EZH1, ZNF320, MAZ, TAL1, ZNF18, ZFP42, ZMYM3, PRDM6, SMC1A, CREBBP, NFIC, ZNF554, ZSCAN5A, JMJD1C, SP1, HDAC1, NEUROD1, SCRT1, CDK9, GRHL2, NRF1, ZBTB14, ETS1, NFE2, PCGF1, SKI, KLF5, OSR2, RAD21, GLIS1, ASCL2, EHMT2, TP53, NR2F2, ZNF382, SUPT5H, LARP7, FOXA2, APC, NFKB2, ARID2, RUNX1, GATA4, RXRG, BCOR, BRD4, ZSCAN22, ZBTB6, SOX4, CEBPA, FOXO1, REL

Column: 12967_2021_2939_MOESM1_ESM.xlsx-I_SLC25A24_TF-TF
Genes (133): FOXA2, ETS2, ZNF263, KMT2D, ZNF35, SOX4, ZBTB42, PPARG, RAD21, ATF3, PCGF1, FOXO1, LARP7, HDAC2, CDK9, CBX8, CTCF, JUN, ETS1, MED1, USF1, IRF1, FLI1, ZFP64, EZH1, SMC1A, MAZ, ZNF217, ZBTB7A, HDAC1, SMAD4, ILF3, AHR, ZXDC, ZNF146, AHRR, NFIA, MYB, KDM1A, TET2, E2F1, ZNF574, APC, EBF1, EP300, TCF3, ZNF382, NFATC3, ZNF317, ZSCAN22, SP2, SCRT1, PGR, ZBTB14, GRHL2, MYCN, NFKB1, ZNF384, ZMYM3, NEUROD1, TEAD4, EGR2, NKX2-1, ZSCAN2, KLF6, ZNF41, JMJD1C, OTX2, EHMT2, BPTF, RNF2, NR4A1, TRIM28, REL, NRF1, GRHL3, TFDP1, PLAG1, KLF5, ZBTB2, ESR1, TP53, SP1, SKI, CREB1, ATF1, GLIS1, JUND, NFE2, CBX3, BRD4, NR3C1, WDHD1, RYBP, TAL1, FOXA1, ERG, SMAD2, YAP1, KLF4, NR1H2, HEXIM1, ZBTB26, ZBTB48, GTF2B, SP4, KLF15, KDM2B, RUNX3, NEUROG2, GABPA, RUNX1T1, ZNF320, ZNF528, MECOM, STAT5B, ZSCAN16, NFKB2, RUNX1, KLF12, TCF4, ZNF140, TBX21, INO80, SPI1, EGR3, CEBPB, ELF3, MAF, BCOR, MYH11, MAX, NR1H3

Column: 12967_2021_2939_MOESM1_ESM.xlsx-J_SUCLG2_TF-TF
Genes (111): CREBBP, NR1H3, HEXIM1, ARID2, GTF2B, SKI, ETS1, ATF3, ZNF280A, MYOD1, BCOR, ZNF263, SP1, E2F1, CDK9, MYB, ZSCAN22, RYBP, NFKB1, EGR2, CDK12, TCF4, BPTF, HDAC2, LARP7, PLAG1, ZNF554, JMJD1C, SMARCB1, NFIC, YAP1, NKX2-1, ZNF382, PBX3, MED1, MYC, PCGF1, GTF3C5, SOX4, INO80, HOXB13, ZFP64, TFDP1, FOXO1, FOSL1, KLF15, SPI1, ZBTB7A, TRIM28, ZBTB48, HDAC1, GABPA, ATF1, OTX2, MEF2C, NR2F2, ZNF134, YY1, KDM2B, KLF5, EHF, GRHL3, NFE2, USF1, ETV6, PIAS1, TP53, BCL11A, SMARCC1, ZNF528, ARID1A, KMT2D, E2F6, EP300, RUNX1, ZNF467, BRD4, ATF2, EZH1, ZBTB14, FLI1, MYCN, ILF3, MAZ, MECOM, ELF3, SUPT5H, SP4, EGR3, GRHL2, RAD21, CEBPA, NFKB2, ZNF574, FOXA2, MEF2A, ERG, MAX, USF2, SP2, STAT5B, MAF, REL, GLIS1, TAL1, EZH2, NRF1, JUN, RUNX3, CREB1, NEUROD1
